Paper: PMC6494906
Gene lists read by software from the paper's tables and supplementary files (Rummagene). Names were converted to human gene symbols, whatever the organism studied; row order is not kept.

Column: 42003_2019_413_MOESM1_ESM.xlsx-Supplementary_Data_1-Exploratory_factor_analysis-based_selection_of_gene_probes
Caption: the whole brain, we selected the most representative probe for each gene (Supplementary Data **1**)  Supplementary Data 1
Genes (19): GABRA1 GABRA2 GABRA3 GABRA4 GABRA5 GABRA6 GABRB1 GABRB2 GABRB3 GABRD GABRE GABRG1 GABRG2 GABRG3 GABRP GABRQ GABRR1 GABRR2 GABRR3

Column: 42003_2019_413_MOESM7_ESM.xlsx-Supplementary_Data_7-Unnamed_1
Caption: (complete list of the correlations can be found in Supplementary Data 5, 6, and **7**)  Supplementary Data 7
Genes (8): GABRA1 GABRA2 GABRA3 GABRA4 GABRB1 GABRB2 GABRB3 GABRD

Column: 42003_2019_413_MOESM7_ESM.xlsx-Supplementary_Data_7-Unnamed_5; 42003_2019_413_MOESM7_ESM.xlsx-Supplementary_Data_7-Unnamed_6
Caption: (complete list of the correlations can be found in Supplementary Data 5, 6, and **7**)  Supplementary Data 7
Genes (11): GABRA1 GABRA2 GABRA3 GABRA4 GABRA5 GABRB1 GABRB2 GABRB3 GABRD GABRG1 GABRG2
